Paper: PMC8831445 (part 2 of 2)
Gene lists read by software from the paper's tables and supplementary files (Rummagene). Names were converted to human gene symbols, whatever the organism studied; row order is not kept.

Column: cd-20-1849_supplementary_table_1_suppst1.xlsx-Ion_channel-Gene
Caption: Supplementary Table 1  Click here for additional data file
Genes (332): ANO1, ANO10, ANO2, ANO3, ANO4, ANO5, ANO6, ANO7, ANO8, ANO9, AQP1, AQP10, AQP11, AQP12A, AQP12B, AQP2, AQP3, AQP4, AQP5, AQP6, AQP7, AQP8, AQP9, ASIC1, ASIC2, ASIC3, ASIC4, ASIC5, BEST1, BEST2, BEST3, BEST4, BSND, CACNA1A, CACNA1B, CACNA1C, CACNA1D, CACNA1E, CACNA1F, CACNA1G, CACNA1H, CACNA1I, CACNA1S, CACNA2D1, CACNA2D2, CACNA2D3, CACNA2D4, CACNB1, CACNB2, CACNB3, CACNB4, CACNG1, CACNG2, CACNG3, CACNG4, CACNG5, CACNG6, CACNG7, CACNG8, CATSPER1, CATSPER2, CATSPER3, CATSPER4, CATSPERB, CATSPERD, CATSPERG, CDK1, CDK9, CFTR, CHRNA1, CHRNA10, CHRNA2, CHRNA3, CHRNA4, CHRNA5, CHRNA6, CHRNA7, CHRNA9, CHRNB1, CHRNB2, CHRNB3, CHRNB4, CHRND, CHRNE, CHRNG, CLCN1, CLCN2, CLCN3, CLCN4, CLCN5, CLCN6, CLCN7, CLCNKA, CLCNKB, CLIC1, CLIC2, CLIC3, CLIC4, CLIC5, CLIC6, CNGA1, CNGA2, CNGA3, CNGA4, CNGB1, CNGB3, GABRA1, GABRA2, GABRA3, GABRA4, GABRA5, GABRA6, GABRB1, GABRB2, GABRB3, GABRD, GABRE, GABRG1, GABRG2, GABRG3, GABRP, GABRQ, GABRR1, GABRR2, GABRR3, GJA1, GJA10, GJA3, GJA4, GJA5, GJA8, GJA9, GJB1, GJB2, GJB3, GJB4, GJB5, GJB6, GJB7, GJC1, GJC2, GJC3, GJD2, GJD3, GJD4, GLRA1, GLRA2, GLRA3, GLRB, GRIA1, GRIA2, GRIA3, GRIA4, GRID1, GRID2, GRIK1, GRIK2, GRIK3, GRIK4, GRIK5, GRIN1, GRIN2A, GRIN2B, GRIN2C, GRIN2D, GRIN3A, GRIN3B, HCN1, HCN2, HCN3, HCN4, HTR3A, HTR3B, HTR3C, HTR3D, HTR3E, HVCN1, ITPR1, ITPR2, ITPR3, KAT5, KCNA1, KCNA10, KCNA2, KCNA3, KCNA4, KCNA5, KCNA6, KCNA7, KCNB1, KCNB2, KCNC1, KCNC2, KCNC3, KCNC4, KCND1, KCND2, KCND3, KCNF1, KCNG1, KCNG2, KCNG3, KCNG4, KCNH1, KCNH2, KCNH3, KCNH4, KCNH5, KCNH6, KCNH7, KCNH8, KCNJ1, KCNJ10, KCNJ11, KCNJ12, KCNJ13, KCNJ14, KCNJ15, KCNJ16, KCNJ2, KCNJ3, KCNJ4, KCNJ5, KCNJ6, KCNJ8, KCNJ9, KCNK1, KCNK10, KCNK12, KCNK13, KCNK15, KCNK16, KCNK17, KCNK18, KCNK2, KCNK3, KCNK4, KCNK5, KCNK6, KCNK7, KCNK9, KCNMA1, KCNN1, KCNN2, KCNN3, KCNN4, KCNQ1, KCNQ2, KCNQ3, KCNQ4, KCNQ5, KCNS1, KCNS2, KCNS3, KCNT1, KCNT2, KCNU1, KCNV1, KCNV2, LRRC8A, LRRC8B, LRRC8C, LRRC8D, LRRC8E, MCOLN1, MCOLN2, MCOLN3, MIP, NALCN, P2RX1, P2RX2, P2RX3, P2RX4, P2RX5, P2RX6, P2RX7, PCNA, PKD2, PKD2L1, PKD2L2, POLR2A, RPA3, RPL23A, RPL9, RYR1, RYR2, RYR3, SCN10A, SCN11A, SCN1A, SCN1B, SCN2A, SCN2B, SCN3A, SCN3B, SCN4A, SCN4B, SCN5A, SCN8A, SCN9A, SCNN1A, SCNN1B, SCNN1D, SCNN1G, TPCN1, TPCN2, TRPA1, TRPC1, TRPC3, TRPC4, TRPC5, TRPC6, TRPC7, TRPM1, TRPM2, TRPM3, TRPM4, TRPM5, TRPM6, TRPM7, TRPM8, TRPV1, TRPV2, TRPV3, TRPV4, TRPV5, TRPV6, TTF2, VDAC1, VDAC2, VDAC3, ZACN

Column: cd-20-1849_supplementary_table_1_suppst1.xlsx-Kinase-Gene
Caption: Supplementary Table 1  Click here for additional data file
Genes (486): AAK1, ABL1, ABL2, ACVR1, ACVR1B, ACVR1C, ACVR2A, ACVRL1, ADCK1, ADCK2, ADCK5, AK1, AK2, AK3, AKT1, AKT2, AKT3, ALK, AMHR2, ANKK1, ARAF, ATM, ATR, AURKA, AURKB, AURKC, AXL, BCR, BLK, BMP2K, BMPR1A, BMPR1B, BMPR2, BRAF, BRSK1, BRSK2, BTK, BUB1, BUB1B, CAMK1, CAMK1D, CAMK1G, CAMK2A, CAMK2B, CAMK2D, CAMK2G, CAMK4, CAMKK1, CAMKK2, CAMKV, CASK, CDC42BPA, CDC42BPB, CDC42BPG, CDC7, CDK1, CDK10, CDK11A, CDK11B, CDK12, CDK13, CDK14, CDK15, CDK16, CDK17, CDK18, CDK2, CDK20, CDK3, CDK4, CDK5, CDK6, CDK7, CDK9, CDKL1, CDKL2, CDKL3, CDKL4, CDKL5, CHEK1, CHEK2, CHUK, CILK1, CIT, CLK1, CLK2, CLK3, CLK4, COQ8A, COQ8B, CSF1R, CSK, CSNK1A1, CSNK1D, CSNK1E, CSNK1G1, CSNK1G2, CSNK1G3, CSNK2A1, CSNK2A2, DAPK1, DAPK2, DAPK3, DCLK1, DCLK2, DCLK3, DDR1, DDR2, DMPK, DSTYK, DYRK1A, DYRK1B, DYRK2, DYRK3, DYRK4, EEF2K, EGFR, EIF2AK1, EIF2AK2, EIF2AK3, EIF2AK4, EPHA1, EPHA10, EPHA2, EPHA3, EPHA4, EPHA5, EPHA6, EPHA7, EPHA8, EPHB1, EPHB2, EPHB3, EPHB4, EPHB6, ERBB2, ERBB3, ERBB4, ERN1, FASTK, FER, FES, FGFR1, FGFR2, FGFR3, FGFR4, FGR, FLT1, FLT3, FLT4, FRK, FYN, GAK, GCK, GRK2, GRK3, GRK4, GRK5, GRK6, GSK3A, GSK3B, GUCY2D, GUCY2F, HASPIN, HCK, HIPK1, HIPK2, HIPK3, HIPK4, HUNK, IGF1R, IKBKB, IKBKE, ILK, INSR, INSRR, IRAK1, IRAK2, IRAK3, IRAK4, ITK, JAK1, JAK2, JAK3, KALRN, KDR, KIT, KSR1, KSR2, LATS1, LATS2, LCK, LIMK1, LIMK2, LMTK1, LMTK2, LMTK3, LRRK1, LRRK2, LTK, LYN, MAK, MAP2K1, MAP2K2, MAP2K3, MAP2K4, MAP2K5, MAP2K6, MAP2K7, MAP3K1, MAP3K10, MAP3K11, MAP3K12, MAP3K13, MAP3K14, MAP3K2, MAP3K20, MAP3K3, MAP3K4, MAP3K5, MAP3K6, MAP3K7, MAP3K8, MAP3K9, MAP4K1, MAP4K3, MAP4K4, MAP4K5, MAPK1, MAPK10, MAPK11, MAPK12, MAPK13, MAPK14, MAPK15, MAPK3, MAPK6, MAPK7, MAPK8, MAPK9, MAPKAPK2, MAPKAPK3, MAPKAPK5, MARK1, MARK2, MARK3, MARK4, MAST1, MAST2, MAST3, MAST4, MASTL, MATK, MELK, MERTK, MET, MINK1, MKNK1, MKNK2, MLKL, MOK, MOS, MST1R, MTOR, MUSK, MYLK2, MYLK3, MYLK4, MYO3A, MYO3B, NEK1, NEK10, NEK11, NEK2, NEK3, NEK4, NEK5, NEK6, NEK7, NEK8, NEK9, NIM1K, NLK, NPR1, NPR2, NRBP1, NRBP2, NRK, NTRK1, NTRK2, NTRK3, NUAK1, NUAK2, OBSCN, OXSR1, PAK1, PAK2, PAK3, PAK4, PAK5, PAK6, PASK, PBK, PCNA, PDGFRA, PDGFRB, PDIK1L, PDK1, PDK2, PDK3, PDK4, PDPK1, PHKG1, PHKG2, PIK3R4, PIM1, PIM2, PIM3, PINK1, PKMYT1, PKN1, PKN2, PKN3, PLK1, PLK2, PLK3, PLK4, PNCK, POLR2A, POLR2D, POMK, PRKAA1, PRKAA2, PRKACA, PRKACB, PRKACG, PRKCA, PRKCB, PRKCD, PRKCE, PRKCG, PRKCH, PRKCI, PRKCQ, PRKCZ, PRKD1, PRKD2, PRKD3, PRKDC, PRKG1, PRKG2, PRKX, PRP4K, PSKH1, PSKH2, PTK2, PTK2B, PTK6, PTK7, RAF1, RET, RIOK1, RIOK2, RIOK3, RIPK1, RIPK2, RIPK3, RIPK4, RNASEL, ROCK1, ROCK2, ROR1, ROR2, ROS1, RPA3, RPL23A, RPL9, RPS6KA1, RPS6KA2, RPS6KA3, RPS6KA4, RPS6KA5, RPS6KA6, RPS6KB1, RPS6KB2, RPS6KL1, RSKR, RYK, SBK1, SBK2, SBK3, SCYL1, SCYL2, SCYL3, SGK1, SGK2, SGK3, SIK1, SIK2, SIK3, SLK, SMG1, SNRK, SPEG, SRC, SRMS, SRPK3, STK10, STK11, STK16, STK17A, STK17B, STK24, STK25, STK26, STK3, STK31, STK32A, STK32B, STK32C, STK33, STK35, STK36, STK38, STK38L, STK39, STK4, STK40, STKLD1, STRADA, STYK1, SYK, TAOK1, TAOK2, TAOK3, TBCK, TBK1, TEC, TEK, TESK1, TESK2, TEX14, TGFBR2, TIE1, TLK1, TLK2, TNIK, TNK1, TNK2, TNNI3K, TRIB1, TRIB2, TRIB3, TRIO, TRPM6, TRPM7, TRRAP, TSSK1B, TSSK2, TSSK3, TSSK4, TSSK6, TTBK1, TTBK2, TTK, TTN, TXK, TYK2, TYRO3, UHMK1, ULK1, ULK2, ULK3, ULK4, VRK1, VRK2, VRK3, WEE1, WEE2, WHR1, WNK1, WNK2, WNK3, WNK4, YES1, ZAP70

Column: cd-20-1849_supplementary_table_1_suppst1.xlsx-Protease-Gene
Caption: Supplementary Table 1  Click here for additional data file
Genes (526): ABHD12, ABHD12B, ABHD13, ABHD17B, ABHD4, ABHD5, ACE, ACE2, ACR, ACY1, ACY3, ADAM10, ADAM11, ADAM12, ADAM15, ADAM17, ADAM18, ADAM19, ADAM2, ADAM20, ADAM21, ADAM22, ADAM23, ADAM28, ADAM29, ADAM30, ADAM32, ADAM33, ADAM7, ADAM8, ADAM9, ADAMDEC1, ADAMTS1, ADAMTS10, ADAMTS12, ADAMTS13, ADAMTS14, ADAMTS15, ADAMTS16, ADAMTS17, ADAMTS18, ADAMTS19, ADAMTS2, ADAMTS20, ADAMTS3, ADAMTS4, ADAMTS5, ADAMTS6, ADAMTS7, ADAMTS8, ADAMTS9, AEBP1, AFG3L2, AGA, ALG13, ANPEP, AOPEP, APEH, ASPA, ASPRV1, ASRGL1, ATG4A, ATG4B, ATG4C, ATG4D, ATXN3, ATXN3L, AZU1, BACE1, BACE2, BAP1, BLMH, BMP1, BRCC3, C1R, C1RL, C1S, C2, CAD, CAPN1, CAPN10, CAPN11, CAPN12, CAPN13, CAPN14, CAPN15, CAPN2, CAPN5, CAPN6, CAPN7, CAPN8, CAPN9, CASP1, CASP10, CASP12, CASP14, CASP2, CASP3, CASP4, CASP5, CASP6, CASP7, CASP8, CASP9, CDK1, CDK9, CELA1, CELA2A, CELA2B, CELA3A, CELA3B, CFB, CFD, CFI, CFLAR, CLPP, CMA1, CNDP1, CNDP2, COPS5, COPS6, CORIN, CPA1, CPA2, CPA3, CPA4, CPA5, CPA6, CPB1, CPB2, CPD, CPE, CPM, CPN1, CPO, CPQ, CPVL, CPZ, CRMP1, CTRB1, CTRB2, CTRC, CTRL, CTSA, CTSB, CTSC, CTSD, CTSE, CTSF, CTSG, CTSH, CTSK, CTSL, CTSS, CTSV, CTSW, CTSZ, CYLD, DESI1, DESI2, DNPEP, DPEP1, DPEP2, DPEP3, DPP10, DPP3, DPP4, DPP6, DPP7, DPP8, DPP9, DPYS, DPYSL2, DPYSL3, DPYSL4, DPYSL5, ECE1, ECEL1, EIF3F, EIF3H, ELANE, ENDOU, ENPEP, EPHX1, EPHX4, ERAP1, ESPL1, F10, F11, F12, F2, F7, F9, FAP, FOLH1, FURIN, GGH, GGT1, GGT5, GGT7, GGTLC2, GZMA, GZMB, GZMH, GZMK, GZMM, HABP2, HGF, HGFAC, HM13, HP, HPN, HPR, HTRA1, HTRA2, HTRA3, HTRA4, IDE, IHH, IMMP1L, IMMP2L, INPP5E, JOSD1, JOSD2, KEL, KLK1, KLK10, KLK11, KLK12, KLK13, KLK14, KLK15, KLK2, KLK3, KLK4, KLK5, KLK6, KLK7, KLK8, KLK9, KLKB1, LACTB, LAP3, LGMN, LMLN, LNPEP, LOC102724197, LONP1, LONP2, LPA, LTA4H, MALT1, MASP1, MASP2, MBTPS1, MBTPS2, MEP1A, MEP1B, MEST, METAP1, METAP2, MIPEP, MME, MMEL1, MMP1, MMP10, MMP11, MMP12, MMP13, MMP14, MMP15, MMP16, MMP17, MMP19, MMP2, MMP20, MMP21, MMP23B, MMP24, MMP25, MMP26, MMP27, MMP28, MMP3, MMP7, MMP8, MMP9, MPND, MST1, MYSM1, NAALAD2, NAALADL1, NAALADL2, NLN, NPEPL1, NPEPPS, NRDC, OMA1, OTUB1, OTUB2, OTUD1, OTUD3, OTUD4, OTUD5, OTUD7A, OTUD7B, OTULIN, OTULINL, OVCH1, OVCH2, OVGP1, PA2G4, PAN2, PAPPA, PAPPA2, PARK7, PARL, PCNA, PCSK1, PCSK2, PCSK4, PCSK5, PCSK6, PCSK7, PCSK9, PEPD, PGA5, PGC, PGPEP1, PHEX, PIGK, PITRM1, PLAT, PLAU, PLG, PMPCB, POLR2A, POLR2D, PPAT, PRCP, PREP, PROC, PROZ, PRPF8, PRSS1, PRSS12, PRSS16, PRSS2, PRSS21, PRSS22, PRSS23, PRSS27, PRSS3, PRSS33, PRSS35, PRSS36, PRSS37, PRSS38, PRSS41, PRSS48, PRSS50, PRSS53, PRSS54, PRSS55, PRSS56, PRSS57, PRSS58, PRSS8, PRTN3, PSEN1, PSEN2, PSMA1, PSMA2, PSMA3, PSMA4, PSMA5, PSMA6, PSMA7, PSMA8, PSMB1, PSMB10, PSMB2, PSMB3, PSMB4, PSMB5, PSMB6, PSMB7, PSMB8, PSMB9, PSMD14, QPCT, RCE1, REN, RHBDD2, RHBDF1, RHBDF2, RHBDL1, RNPEP, RNPEPL1, RPA3, RPL23A, RPL9, SCPEP1, SEC11A, SEC11C, SENP1, SENP2, SENP3, SENP5, SENP6, SENP7, SENP8, SHH, SPG7, SPPL2A, SPPL2B, SPPL2C, SPPL3, ST14, STAMBP, STEAP1, SUPT16H, TFR2, TFRC, THOP1, TINAG, TINAGL1, TLL1, TLL2, TMPRSS11A, TMPRSS11B, TMPRSS11D, TMPRSS11E, TMPRSS11F, TMPRSS12, TMPRSS13, TMPRSS15, TMPRSS2, TMPRSS3, TMPRSS4, TMPRSS5, TMPRSS6, TMPRSS7, TMPRSS9, TNFAIP3, TPP1, TPP2, TPSAB1, TPSB2, TPSD1, TPSG1, TRHDE, UCHL1, UCHL3, UCHL5, UQCRC1, UQCRC2, USP1, USP10, USP11, USP12, USP13, USP14, USP15, USP16, USP17L10, USP17L13, USP17L15, USP17L17, USP17L19, USP17L2, USP17L21, USP17L22, USP17L26, USP17L3, USP17L4, USP17L5, USP17L7, USP17L8, USP18, USP19, USP2, USP21, USP22, USP24, USP25, USP26, USP27X, USP28, USP29, USP3, USP30, USP31, USP32, USP33, USP35, USP36, USP37, USP38, USP39, USP4, USP42, USP43, USP44, USP45, USP46, USP47, USP48, USP49, USP5, USP50, USP51, USP53, USP54, USP6, USP7, USP8, USP9X, USP9Y, USPL1, XPNPEP1, XPNPEP2, YME1L1, YOD1, ZMPSTE24, ZRANB1

Column: cd-20-1849_supplementary_table_1_suppst1.xlsx-Membrane-Gene
Caption: Supplementary Table 1  Click here for additional data file
Genes (1106): A2M, ABCA7, ABCB6, ABCC1, ABCC10, ABCC5, ABCC6, ABHD2, ABHD3, ADA, ADAMTSL4, ADAP1, ADAP2, ADCY3, ADCY4, ADCY9, ADD1, ADD3, ADRM1, ADSS2, AFG1L, AGO2, AGRN, AHCYL1, AHI1, AHNAK, AKAP10, AKAP11, ALCAM, ALDH3B1, ALKBH6, AMACR, AMER1, AMN, ANGPT1, ANKIB1, ANKLE2, ANKRA2, ANKRD13A, ANKRD13B, ANKRD13D, ANKRD27, ANKRD42, ANTXR2, ANXA1, AP2B1, APBB1IP, APC, APLP2, APMAP, APOBR, ARAP1, ARHGAP10, ARHGAP17, ARHGAP18, ARHGAP19, ARHGAP26, ARHGAP33, ARHGAP4, ARHGAP44, ARHGEF1, ARHGEF18, ARHGEF2, ARHGEF39, ARHGEF7, ARL15, ARL2, ARL4A, ARL4C, ARL4D, ARL6IP5, ARPC5, ARRB1, ARRB2, ARRDC1, ARRDC3, ARRDC4, ARSB, ASAP1, ASCC2, ASGR2, ASPM, ATN1, ATP10A, ATP11A, ATP11C, ATP13A3, ATP1A1, ATP1A3, ATP1B3, ATP23, ATP2B1, ATP2B4, ATP8B2, ATP8B4, ATRAID, AVEN, AVPI1, B2M, BAG3, BAIAP2, BASP1, BBS1, BBS2, BBS7, BCORL1, BICD2, BIN2, BLVRB, BST1, BST2, BTN2A1, BTN3A1, BTN3A2, BZW2, C12orf76, C14orf93, C19orf38, C1orf159, C1orf35, C1orf54, C1orf74, C2CD2L, C2CD5, C3, CA2, CABLES2, CADM1, CAP1, CAPS, CARD6, CASD1, CBL, CCDC107, CCDC112, CCDC24, CCDC66, CCDC69, CCDC78, CCDC88A, CCDC93, CCDC97, CCNT2, CCNYL1, CCSAP, CD101, CD109, CD14, CD151, CD180, CD1D, CD244, CD276, CD300A, CD300C, CD300LB, CD300LF, CD302, CD33, CD36, CD37, CD38, CD3D, CD4, CD40, CD44, CD47, CD48, CD52, CD53, CD55, CD58, CD59, CD6, CD68, CD70, CD72, CD74, CD80, CD83, CD84, CD86, CD9, CD93, CDAN1, CDC42EP1, CDC42EP3, CDC42EP4, CDC42SE1, CDC42SE2, CDH24, CDK1, CDK5RAP2, CDK9, CEP135, CEP162, CEP170, CEP295, CEP55, CEP57L1, CEP89, CFAP97, CFH, CFL1, CFL2, CHIC2, CIB2, CIP2A, CKAP5, CLASP2, CLDN12, CLDN15, CLDN23, CLDN7, CLEC12A, CLEC2D, CLEC7A, CLMB, CLSTN1, CLSTN2, CLSTN3, CMTM4, CMTM7, CMTR2, CNNM4, CNTN4, COL23A1, COLQ, COMMD4, COMTD1, COPRS, COQ7, CORO1B, CORO2A, CPAP, CPNE7, CPPED1, CPTP, CRELD2, CRLF3, CRTAP, CRTC1, CRYL1, CSF2RB, CSF3R, CSPG4, CTBP2, CTNNAL1, CTNS, CXCL16, CXCR4, CYBA, CYBB, CYBC1, CYFIP2, CYTH1, CYTH2, CYTH3, CYTH4, DBN1, DBNL, DCAF16, DCAF6, DCBLD1, DCP2, DCUN1D2, DDIAS, DDN, DDX60L, DEF6, DENND10, DENND6B, DGKG, DGKQ, DGKZ, DHDDS, DIAPH1, DIAPH3, DIRAS1, DIS3L, DISC1, DIXDC1, DLG4, DLL1, DMWD, DMXL2, DNAJA4, DNAJB4, DOC2A, DOCK5, DOCK8, DOK3, DONSON, DRC4, DRC8, DTNA, DTNBP1, DUS1L, DVL1, DVL2, DYSF, ECT2, EDA2R, EEF1AKMT1, EEPD1, EFCAB11, EFHC1, EFNA3, EFNA4, EFNA5, EHBP1, EHBP1L1, EHD1, EHD2, EHD4, ELMO1, ELMO3, EMB, EMC1, EMILIN1, EMILIN2, ENG, ENKD1, ENO1, ENO2, ENO3, ENOX2, ENTPD1, EPB41, EPB41L3, EPB41L4A, EPDR1, EPOR, EPS15, EPS15L1, EPS8, EPS8L2, ERBIN, ERC1, ERMAP, ESYT1, ESYT2, ETNK1, EVI2A, EXD3, EZR, F11R, F13A1, F3, FAAP20, FAIM, FAM193A, FANCG, FAS, FASN, FBF1, FBXO16, FBXO41, FCAMR, FCER1G, FCER2, FCGR1A, FCGR2A, FCGR2B, FCGR2C, FCGRT, FCHSD2, FCMR, FERMT1, FERMT3, FEZ1, FGD2, FGFRL1, FGL2, FILIP1L, FKBP2, FLII, FLNA, FLNB, FLRT1, FLT3LG, FMNL1, FMNL3, FNBP1, FOCAD, FSCN1, GAB2, GALE, GAPT, GAS2L1, GAS7, GCA, GDF15, GFOD1, GIT1, GLMP, GLRX, GMIP, GNA11, GNA12, GNA13, GNAI2, GNAI3, GNAQ, GNAS, GNB3, GNB4, GNG10, GNG2, GNG5, GNG7, GNG8, GOLPH3L, GOT2, GPATCH1, GPC3, GPNMB, GPSM2, GRN, GSDMB, GSDMD, GSDME, GTSE1, GYPC, HARBI1, HAVCR2, HBEGF, HCLS1, HENMT1, HHLA2, HLA-A, HLA-B, HLA-C, HLA-DQB1, HLA-DRA, HLA-DRB3, HMGCS1, HMMR, HMOX1, HOMER1, HOMER3, HPS3, HRAS, HSD17B7, HSH2D, HSP90AA1, HSP90AB1, HSPB1, HSPG2, HYCC1, HYCC2, HYI, HYLS1, ICAM1, ICAM2, ICAM3, ICAM4, ICAM5, ICOSLG, IFI30, IFITM1, IFITM2, IFITM3, IFNAR2, IFNGR2, IGF2R, IGFLR1, IGSF8, IL10RA, IL10RB, IL12RB1, IL12RB2, IL15RA, IL16, IL17RA, IL1RAP, IL21R, IL27RA, IL2RA, IL2RG, IL31RA, IL4R, IL6R, IL7R, IPCEF1, IQCE, IQGAP1, IQGAP2, IRGM, ITGA4, ITGA5, ITGA7, ITGAE, ITGAL, ITGAM, ITGAX, ITGB2, ITGB5, ITGB7, ITM2C, ITPRID2, ITPRIP, ITSN1, ITSN2, JAG1, JAG2, JAM3, JAML, JCAD, JUP, KANK1, KAT5, KATNB1, KATNIP, KAZN, KCNAB2, KCNE1, KCNE3, KIFC3, KLC1, KLC2, KNTC1, KPTN, KRAS, KRIT1, LAIR1, LAMB3, LAMC1, LAMP5, LANCL1, LANCL2, LAPTM4B, LASP1, LAT, LAT2, LCP1, LDLR, LDLRAD3, LGALS3, LGALS3BP, LGALS8, LILRA1, LILRA2, LILRA5, LILRB1, LILRB3, LILRB4, LIMA1, LIMD1, LIME1, LIMS1, LIN7A, LIN7B, LMAN2, LMAN2L, LMBR1L, LONRF1, LONRF3, LPXN, LRCH4, LRFN1, LRIG2, LRP10, LRP12, LRP5, LRP8, LRRC25, LRRC34, LRRC45, LRRC69, LSP1, LTBP3, LTBR, LY6E, LY75, LY9, LYST, LZTS2, MACF1, MADD, MAP4, MAP4K2, MARCKSL1, MARCO, MARVELD1, MBP, MCTP1, MEGF8, MELTF, METTL15, METTL25, METTL9, MFSD2A, MICA, MICAL3, MICALL2, MILR1, MLC1, MMACHC, MMGT1, MOAP1, MOSPD2, MPHOSPH9, MPST, MPZ, MPZL1, MR1, MRAP, MRAS, MRC2, MSN, MTHFR, MTPN, MTSS2, MUC1, MXRA8, MYH9, MYLIP, MYO18A, MYO1C, MYO1G, MYO5A, MYOF, N4BP2, NAIF1, NAPG, NCAM1, NCAM2, NCKAP1L, NCR3LG1, NCS1, NDC1, NDRG1, NECAP2, NECTIN1, NECTIN2, NEDD9, NEXN, NFAM1, NHERF1, NHERF2, NIBAN1, NIBAN2, NIPA1, NKD2, NKG7, NKTR, NLRX1, NMB, NOD1, NOD2, NOTCH1, NOTCH2, NOXA1, NPHP4, NPL, NPTN, NRAS, NRG4, NRN1L, NRROS, NSMF, NUDCD3, NUDT16L1, NUMA1, NUMB, NUP210, NUP214, NUP35, NUP58, OAS3, ODR4, ORAI1, ORM1, OSBPL3, OSBPL7, OSCAR, OTOF, OTULIN, P3H1, PACSIN3, PAFAH1B2, PAG1, PALS1, PAQR6, PAQR7, PAQR8, PARD6A, PARP6, PARP8, PARVB, PARVG, PCBD2, PCDHGC3, PCMTD1, PCNA, PDCD10, PDCD7, PDE4A, PDLIM1, PDLIM2, PDLIM7, PFAS, PFDN1, PGAP3, PGAP6, PGS1, PHACTR1, PHGDH, PHKA2, PHLDB3, PIEZO1, PIGN, PIK3AP1, PIK3C2A, PIK3CG, PIK3IP1, PIK3R5, PIK3R6, PILRA, PIP4K2A, PIP4K2B, PIP5K1C, PJA2, PKD1, PKP4, PLAUR, PLB1, PLCD3, PLEC, PLEKHA2, PLEKHG3, PLEKHG4, PLEKHN1, PLEKHO1, PLEKHO2, PLSCR1, PLTP, PLXNA1, PLXNA3, PLXNB1, PLXNB2, PLXNC1, PLXND1, PMP22, PNMA1, PNPLA2, PODXL2, POLE, POLR2A, POPDC2, PPFIA4, PPFIBP1, PPIP5K1, PPP1R12B, PPP1R16A, PPP1R16B, PPP1R9B, PPP2R1B, PPP3R1, PPTC7, PREX1, PRG2, PRICKLE3, PRKAR1B, PRKAR2A, PRKAR2B, PRNP, PROCR, PROSER2, PRR12, PRR7, PRRG1, PRRT4, PRXL2B, PSCA, PSD4, PSTPIP1, PSTPIP2, PTGFRN, PTP4A1, PTTG1IP, PVR, PXK, PXN, PYM1, QSOX2, RAB11FIP2, RAB13, RAB23, RAB24, RAB26, RAB28, RAB29, RAB33A, RAB35, RAB3A, RAB3D, RAB40B, RAB44, RAB4B, RAB8A, RAB8B, RABAC1, RAC1, RAC3, RACGAP1, RAD52, RALB, RALGAPA2, RANBP9, RAP1B, RAPGEF6, RASA3, RASAL2, RASGRP2, RASGRP4, RASSF2, RASSF3, RASSF4, RBSN, RC3H1, RCCD1, RCSD1, RECK, RELL1, RELL2, RELT, REXO2, RFFL, RFLNB, RFTN1, RGS1, RGS10, RGS12, RGS14, RGS19, RGS2, RGS3, RHOC, RHOF, RHOG, RHOQ, RHOU, RIF1, RIGI, RIT1, RNF114, RNF130, RNF144A, RNF145, RNF149, RNF166, RNF43, ROM1, RP2, RPA3, RPL23A, RPSA, RPUSD1, RRAS, RSPH3, RTN4RL2, RUFY3, RUMY2, RUSC1, S100A13, S100A4, S100A6, S100A8, S100A9, S100P, SAMHD1, SAMSN1, SAPCD2, SASH3, SC5D, SCAMP1, SCAMP4, SCAMP5, SCARB1, SCUBE1, SDC2, SDC4, SDCBP2, SELPLG, SEMA4A, SEMA4B, SEMA4C, SEMA4D, SEMA6B, SEMA7A, SERINC5, SERPINF1, SERPINI1, SEZ6L2, SH2B2, SH3BGR, SH3BP1, SH3GL1, SH3KBP1, SHANK1, SHTN1, SIDT2, SIGLEC1, SIGLEC10, SIGLEC12, SIGLEC14, SIGLEC6, SIGLEC7, SIGLEC9, SIN3B, SIPA1, SIRPA, SIRPB1, SIRPG, SKA3, SLAMF1, SLC4A1AP, SLC60A2, SLMAP, SMIM1, SMPD2, SMURF1, SMURF2, SNTB1, SNX20, SOCS5, SOCS7, SORBS3, SORL1, SORT1, SPART, SPATA13, SPATC1L, SPHK1, SPINT1, SPINT2, SPN, SPRED2, SPRING1, SPRN, SPRY2, SPTBN1, SRGAP2, SRPK1, SSX2IP, STAMBPL1, STARD4, STARD8, STIL, STING1, STX18, STX1A, STXBP5, SUCO, SULF2, SUMF2, SUSD1, SUSD3, SVIL, SWAP70, SYNGR1, SYNGR2, SYNPO2, SYTL1, TACC2, TAPBPL, TASP1, TATDN3, TAX1BP3, TBC1D10A, TBC1D2, TBC1D24, TCHP, TDP1, TEDC2, TEKTIP1, TES, TESC, TGFB1, TGFBR1, TGM2, THBD, THEM4, TIMP1, TIRAP, TJP2, TLCD1, TLCD3A, TLN1, TLR1, TLR2, TLR4, TLR9, TM7SF3, TMEM102, TMEM117, TMEM121B, TMEM131L, TMEM150A, TMEM150B, TMEM164, TMEM176B, TMEM183A, TMEM218, TMEM231, TMEM245, TMEM254, TMEM260, TMEM52B, TMEM53, TMEM65, TMEM87B, TMEM97, TMX3, TNFRSF10D, TNFRSF12A, TNFRSF14, TNFRSF1A, TNFRSF1B, TNFRSF8, TNFSF13B, TNFSF14, TNNI2, TNS3, TOM1, TP53BP2, TP53I13, TRAF4, TRAIP, TRAPPC14, TREM1, TREM2, TREML1, TREML2, TRIM16, TRIM38, TRIM4, TRIM72, TRIP10, TRIP6, TRMT10B, TRMT13, TSPAN14, TSPAN33, TTC7A, TTC8, TTLL12, TTLL5, TTYH2, TTYH3, TWF2, TXNIP, TYW3, UBAC1, UBE2C, UBE2D1, UBE2S, UBN1, ULBP2, ULBP3, UNC13B, UQCC1, UQCC6, USP20, UTP20, UTRN, VAMP1, VAMP2, VAMP8, VASP, VCAN, VCL, VCPIP1, VMA22, VMP1, VPS13B, VPS50, VPS8, VSIG10, VSIR, WASF1, WASF2, WDR53, WIPF1, WRAP73, WWC1, XKR8, XPO6, XPR1, XRN1, ZDHHC17, ZDHHC20, ZFYVE21, ZMYND19, ZNF185, ZNF839, ZNG1A, ZNG1B, ZNG1F, ZNRF1, ZNRF2, ZNRF3, ZP3, ZYX

Column: cd-20-1849_supplementary_table_1_suppst1.xlsx-Glycosyltransferase-Gene
Caption: Supplementary Table 1  Click here for additional data file
Genes (352): A3GALT2, A4GALT, A4GNT, ABO, AGL, ALG1, ALG10, ALG11, ALG12, ALG13, ALG14, ALG2, ALG3, ALG5, ALG6, ALG8, ALG9, B3GALNT1, B3GALNT2, B3GALT1, B3GALT2, B3GALT4, B3GALT5, B3GALT6, B3GAT1, B3GAT2, B3GAT3, B3GLCT, B3GNT2, B3GNT3, B3GNT4, B3GNT5, B3GNT6, B3GNT7, B3GNT8, B3GNT9, B4GALNT1, B4GALNT2, B4GALNT3, B4GALNT4, B4GALT1, B4GALT2, B4GALT3, B4GALT4, B4GALT5, B4GALT6, B4GALT7, B4GAT1, C1GALT1, C1GALT1C1, CDK1, CDK9, CDKN3, CERCAM, CHI3L1, CHI3L2, CHIA, CHIT1, CHPF, CHPF2, CHST1, CHST10, CHST11, CHST12, CHST13, CHST14, CHST2, CHST3, CHST4, CHST5, CHST6, CHST7, CHST8, CHST9, CHSY1, CHSY3, COLGALT1, COLGALT2, CSGALNACT1, CSGALNACT2, CTBS, DAD1, DDOST, DNAJC10, DPAGT1, DPM1, DPM2, DPM3, EDEM1, EDEM2, EDEM3, ENGASE, EOGT, ERLEC1, EXT1, EXT2, EXTL1, EXTL2, EXTL3, FKRP, FKTN, FUCA1, FUCA2, FUT1, FUT2, FUT3, FUT4, FUT5, FUT6, FUT7, FUT8, FUT9, GAA, GAL3ST1, GAL3ST2, GAL3ST3, GAL3ST4, GALC, GALNT1, GALNT10, GALNT11, GALNT12, GALNT13, GALNT14, GALNT15, GALNT16, GALNT17, GALNT18, GALNT2, GALNT3, GALNT4, GALNT5, GALNT6, GALNT7, GALNT8, GALNT9, GALNTL5, GALNTL6, GANAB, GANC, GBA1, GBA3, GBE1, GBGT1, GCNT1, GCNT2, GCNT3, GCNT4, GCNT7, GLA, GLB1, GLB1L, GLB1L2, GLB1L3, GLT1D1, GLT6D1, GLT8D1, GLT8D2, GNPTAB, GNPTG, GRAMD1A, GRAMD1B, GRAMD1C, GRAMD2A, GRAMD2B, GRAMD4, GUSB, GXYLT1, GXYLT2, GYG1, GYG2, GYS1, GYS2, HAS1, HAS2, HAS3, HEXA, HEXB, HEXD, HPSE, HPSE2, HS2ST1, HS3ST1, HS3ST2, HS3ST3A1, HS3ST3B1, HS3ST4, HS3ST5, HS3ST6, HS6ST2, HS6ST3, HSPA5, HYAL1, HYAL2, HYAL3, HYAL4, IDUA, KL, KLB, KRTCAP2, LARGE1, LARGE2, LCT, LCTL, LFNG, LYG1, LYG2, LYZ, LYZL1, LYZL4, LYZL6, MAGT1, MAN1A1, MAN1A2, MAN1B1, MAN1C1, MAN2A1, MAN2A2, MAN2B1, MAN2B2, MAN2C1, MANBA, MANEA, MANEAL, MFNG, MGAM, MGAT1, MGAT2, MGAT3, MGAT4A, MGAT4B, MGAT4C, MGAT4D, MGAT5, MGAT5B, MLEC, MOGS, MYORG, NAGA, NAGLU, NAGPA, NDST1, NDST2, NDST3, NDST4, NEU1, NEU2, NEU3, NEU4, NSMAF, OGA, OGT, OS9, OST4, OSTC, OVGP1, P4HB, PCNA, PDIA2, PDIA3, PDIA4, PDIA6, PIGA, PIGB, PIGM, PIGV, PIGZ, POFUT1, POFUT2, POFUT3, POFUT4, POGLUT1, POGLUT2, POGLUT3, POLR2A, POLR2D, POMGNT1, POMT1, POMT2, PRKCSH, PYGB, PYGL, PYGM, QTGAL, QTMAN, RFNG, RPA3, RPL23A, RPL9, RPN1, RPN2, RTF2, SLC3A1, SLC3A2, SPACA3, SPAM1, ST3GAL1, ST3GAL2, ST3GAL3, ST3GAL4, ST3GAL5, ST3GAL6, ST6GAL1, ST6GAL2, ST6GALNAC1, ST6GALNAC2, ST6GALNAC3, ST6GALNAC4, ST6GALNAC5, ST6GALNAC6, ST8SIA1, ST8SIA2, ST8SIA3, ST8SIA4, ST8SIA5, ST8SIA6, STT3A, STT3B, TBC1D8, TBC1D8B, TBC1D9, TBC1D9B, TREH, TUSC3, UGCG, UGGT1, UGGT2, UGT1A1, UGT1A3, UGT1A4, UGT1A5, UGT1A6, UGT1A7, UGT1A8, UGT1A9, UGT2A1, UGT2A2, UGT2A3, UGT2B15, UGT2B17, UGT2B28, UGT2B4, UGT2B7, UGT3A1, UGT3A2, UGT8, UST, WBP2, WBP2NL, XXYLT1, XYLT1, XYLT2

Column: cd-20-1849_supplementary_table_1_suppst1.xlsx-239_in_vivo_dependencies-239_in_vivo_relavent_dependencies_in_MOLM13_ranked_by_spleen_beta_score
Caption: Supplementary Table 1  Click here for additional data file
Genes (237): ADGRA2, ADGRB1, ADSS2, AFG3L2, ALG1, ALG11, ALG13, ALG14, ALG2, ANKLE2, ARL2, ATF4, ATP1A1, ATP1B3, ATP2B1, ATR, AURKA, BDP1, BPTF, BRD2, BRD4, BRD9, BUB1, BUB1B, CAD, CBFB, CBX6, CD47, CDAN1, CDC5L, CDC7, CDK12, CDK6, CDK7, CEBPA, CEBPZ, CFLAR, CHD4, CHD8, CHEK1, CKAP5, CMTR2, COPS6, CSNK1A1, CTCF, CXCR4, CXXC1, DAD1, DDOST, DHDDS, DMAP1, DNAJC2, DNMT1, DONSON, DOT1L, DPAGT1, DPF2, E2F3, ECT2, ELP3, ENO1, EP300, EP400, ESPL1, EZH2, FBXL19, FLT3, FOXD4L1, FOXD4L6, FZD3, GABPA, GANAB, GMEB1, GTF3A, GTF3C4, HDAC3, HINFP, HMGB1, HMGCS1, HSF1, HSPA5, HTRA2, ILK, ING3, INO80, IRF8, JMJD1C, KAT5, KAT6A, KAT7, KAT8, KCTD12, KDM1A, KDM8, KLF10, KLF16, KMT2C, KMT5A, KNTC1, LONP1, MAFA, MASTL, MAX, MEF2C, MEF2D, METAP2, MGAT1, MIS18BP1, MTA2, MTOR, MYB, MYBL2, MYC, MYH9, NAT10, NFYA, NFYC, NRF1, NSD2, NUDCD3, OGT, OR11H12, OR2M3, ORC1, PFAS, PGS1, PKMYT1, PLK1, PLK4, PMPCB, POU5F1, PPAT, PRKDC, PRMT1, PRMT5, PRP4K, PRPF8, PSMA1, PSMA2, PSMA4, PSMA5, PSMA6, PSMA7, PSMB1, PSMB2, PSMB3, PSMB4, PSMB6, PSMB7, PSMD14, RACGAP1, RAPGEF6, REXO2, RIOK1, RIOK2, RPN1, RPN2, RPSA, RTF2, RUNX2, SCRT1, SCX, SENP6, SETDB1, SKA3, SLC19A1, SLC25A26, SLC25A3, SLC25A52, SLC30A9, SLC35A1, SLC35A2, SLC35B1, SLC3A2, SLC45A4, SLC52A2, SLC5A3, SLC7A5, SMARCA5, SMARCC1, SMARCE1, SMG1, SMN1, SNAPC4, SOX17, SP1, SPI1, SRF, ST3GAL4, STIL, STK11, STK17B, SUB1, SUPT16H, TADA2A, TERF1, TERF2, TFDP1, THAP12, TNFRSF10D, TRAIP, TRPM7, TRRAP, TTC7A, TTK, UBTF, UQCRC2, USP1, USP17L10, USP17L22, USP17L5, USP36, USP37, USP5, USP7, UTP20, VDAC2, WEE1, WNK1, YBX1, YEATS4, YME1L1, YY1, ZBTB11, ZBTB17, ZBTB7A, ZEB2, ZFP64, ZMYND8, ZNF143, ZNF207, ZNF236, ZNF251, ZNF335, ZNF593, ZPR1, ZZZ3
